Paper: PMC8138443
Source: Rummagene, which extracts columns of genes from supplementary tables. Genes are given as human symbols even where the study used another organism, and not in the table's order.

Column: Table_3.XLSX-Sheet1-Unnamed_0
Caption: nodes in the network and calculated degree, Closeness centrality, Betweenness centrality, and Eigenvector centrality (**Supplementary Table 3**)  The topological properties of the nodes in the PPI network  Click here for additional data file
Genes (50): ALAS2 ALCAM ARHGAP29 ARL4C CALB2 CARD16 CASP1 CCR3 CD22 CD3E CISH DUSP10 EFS EVX1 FOXN4 FSTL3 FTHL17 GPR18 HTRA1 IFNL1 IGF2BP3 IGFL1 IL21R ITGA1 KCNA7 KLK4 LMO7 LPO LRRC19 MGP NEU3 NFAM1 NME8 NODAL NOX5 PCSK5 PI15 PIAS1 PIP4K2C PITPNC1 PLCB2 SIGLEC9 SOST SPATA12 SQLE TIMP3 TMED7 TRAF1 UBL4B UCP3

Column: Table_2.XLSX-Sheet1-Unnamed_0
Caption: of P < 0.05, we obtained 79 genes that showed distinct OS (Figure 3A, **Supplementary Table 2**)  Seventy nine significantly different oxaliplatin resistance-related genes regarding prognosis were discovered  Click here for additional data file
Genes (69): ADGRA1 ALAS2 ALCAM ALPG ARHGAP29 ARL4C ATG9B C1QTNF5 CALB2 CARD16 CASP1 CCDC9B CCR3 CD22 CD3E CISH CPEB2 DUSP10 EFS EVX1 EXOC3L1 FAT2 FOXN4 FRMD5 FSTL3 FTHL17 GARIN3 GPR18 HTRA1 IFNL1 IGF2BP3 IGFL1 IL21R ITGA1 KCNA7 KIR2DL4 KLK4 KPLCE KRT83 LMO7 LPO LRRC19 MGP NEU3 NFAM1 NME8 NODAL NOX5 PCSK5 PDE11A PI15 PIAS1 PIP4K2C PITPNC1 PLCB2 SIGLEC9 SLC12A3 SLC39A8 SOST SPATA12 SQLE SRRM5 STUM TIMP3 TMED7 TRAF1 UBL4B UCP3 VSIG10L2

Column: Table_1.XLSX-Sheet1-Unnamed_0
Caption: database to obtain gene expression profiles. As observed from the volcano plot (Figure 1B, **Supplementary Table 1**)  DEGs between oxaliplatin-resistant and -sensitive colon cancer cells  Click here for additional data file
Genes (185): ABCA13 ADGRA1 AFAP1L2 AKR1B1 ALAS2 ALB APOC1 ARFGEF3 ARHGAP24 ARHGAP29 ARHGDIG ARHGEF37 ARL4C ASMT BCAR3 BHLHE41 C5orf52 CA12 CASP1 CBR3 CCDC148 CCKBR CCR3 CD22 CD248 CD274 CD33 CD3E CFH CFHR3 CKMT1A CLIP4 CNTN1 COLQ CPEB2 CREG2 CRYBA1 CSF2 CSN3 CTAG1A CTSO CYP4F12 CYP4F3 DAPP1 DUSP10 EDN1 ENTPD8 EPB41L4A EPSTI1 EVA1A EVI2B FAM216B FAXC FBXW10 FLRT3 FOXN4 FOXQ1 FTHL17 GALNT17 GBP1 GBP2 GDF15 GIMAP7 GLI3 GLIPR1 GPAT3 GPR18 HCK HOXA3 HOXB8 HRCT1 IFIT2 IFIT3 IFNE IGF2BP3 IGFL1 IGFL4 IL15 IL21R IRX2 ITGA1 ITGB8 KDM5A KIAA0319 KLK5 KRT34 KRT83 KRTAP3-1 KYNU LAMP3 LCE3A LHFPL6 LMO7 LRRC4 LURAP1L MAGEA9 MAGEB6 MALT1 MAST4 MATN2 MCTP1 MEPE MGP MMP13 MYL4 MYT1L NCOA7 NFAM1 NKAIN1 NODAL NPR1 NQO1 NT5DC4 NWD1 OR4M1 OR51I1 OR9H1 OSGIN1 PADI1 PCSK5 PDE3B PELI2 PIK3R1 PITPNC1 PLA2G2F PLAC1 PLCB2 PLPP3 PMEPA1 POLN PPM1H PPP6R1 PROX2 PSMB9 PTHLH RASGRP3 RNASE7 ROBO4 RPS4Y1 RPS4Y2 RUNX2 SAA1 SAMD13 SAMD9L SERPINA1 SERTAD4 SGK1 SGSM1 SH3BP4 SLC39A8 SLC5A11 SLC7A11 SLIT2 SMAD9 SMTNL2 SNTG2 SOST SPRR1B SRL SRRM5 STOM SYT11 TAFA2 TAS2R41 TAS2R43 TENT4B TERT TIMP3 TLCD2 TLR1 TLR3 TMED7 TPRX1 TRAF1 TRIM22 TRPM8 UTS2B VIP WNT7A WNT9A WWC3 XAF1 XDH ZFP3 ZNF503
